Paper: PMC7903729
Gene lists read by software from the paper's tables and supplementary files (Rummagene). Names were converted to human gene symbols, whatever the organism studied; row order is not kept.

Column: 12935_2021_Article_1833.nxml--Unnamed_0
Caption: the mRNA expression levels of FBXOs in BC samples with normal breast samples (Fig. **1**)  The significant changes of FBXOs transcription levels between different types of BC and normal breast tissues (oncomine)FBXO1FBXO2FBXO5FBXO6FBXO16FBXO17FBXO22FBXO28FBXO31FBXO45
Genes (10): CCNF, FBXO16, FBXO17, FBXO2, FBXO22, FBXO28, FBXO31, FBXO45, FBXO5, FBXO6
